Gene lists read by software from the paper's tables and supplementary files (Rummagene). Names were converted to human gene symbols, whatever the organism studied; row order is not kept.

Genes (649): A2ML1, A4GALT, AAK1, ABCA4, ABCA9, ABCG2, ABLIM1, ABLIM2, ACACA, ACER3, ACOXL, ACSF3, ACSL3, ADAM10, ADAM9, ADAMTS18, ADCY10, ADGB, ADGRL2, AEBP2, AFAP1L2, AHNAK, AK4, AK7, AKAP13, AMOTL2, ANK1, ANKRD44, ANKRD55, ANKRD6, ANKS1A, ANO6, ANPEP, AOPEP, AP2A2, APBB1IP, APBB2, APP, AQP3, ARHGAP18, ARHGAP21, ARHGAP22, ARHGAP23, ARHGEF11, ARHGEF18, ARID3A, ARID5B, ARSG, ASAH1, ASAP1, ASAP2, ASPSCR1, ATP6V0A1, ATP7B, ATP8B1, ATP8B4, ATXN7L1, AXIN1, AXIN2, BACH2, BAG3, BAIAP2L1, BCAR3, BCAS3, BCAT1, BCR, BFSP2, BHLHE40, BICD1, BICD2, BIN1, BIN2, BMPER, BZW2, C10orf53, C1QTNF6, C6orf132, CABLES1, CACNA2D3, CADM1, CALD1, CALN1, CAPN2, CASQ2, CBR4, CC2D2A, CCDC102A, CCDC42, CCDC85C, CCKBR, CCNY, CCSER1, CDC42EP3, CDC42EP4, CDC42SE2, CDH1, CDH5, CDKAL1, CDO1, CDYL, CDYL2, CEP128, CEP250, CEP72, CFAP300, CFAP57, CFAP70, CHCHD6, CHI3L2, CHN2, CHRM3, CLIC4, CLMP, CLNK, CLPB, CLPTM1L, CMIP, CMPK2, CMTM8, CNIH3, COBL, COG3, COL12A1, COL15A1, COL4A2, COL5A1, COL6A5, COLEC12, COX10, CPNE4, CPT1A, CRIM1, CRISPLD2, CRYBG2, CSRP1, CST4, CTDSPL, CTIF, CTPS1, CUX1, DAB2, DAB2IP, DAP3, DDB1, DHRS7B, DIAPH2, DIP2B, DIP2C, DLC1, DLG2, DLG5, DLGAP1, DNAH14, DNAH3, DNAJC15, DNM2, DNMT1, DOCK9, DOP1B, DOT1L, DPRX, DPY19L2, DRC7, DYM, ECPAS, EEFSEC, EGFR, EIF2AK4, EIF3K, EIF4G3, ELMO1, EMILIN2, EMP2, ENPEP, ENPP6, ENTPD4, ENTREP1, EPB41L1, EPB41L5, EPHA2, EPHB4, EPS15L1, ERC2, ERCC4, ERGIC1, ERI1, ERICH1, ERP27, ERRFI1, ESRRG, ETV3, ETV3L, EVI5, EXPH5, EXT1, F11R, FABP5, FAM107B, FAM110A, FAM151B, FAM178B, FAM184A, FAM234B, FBLIM1, FGD5, FGF1, FGFR2, FHL2, FIRRM, FLI1, FLNB, FNDC3B, FOXJ3, FOXN3, FOXO6, FRMD4B, FRMD6, FSCN1, GAB2, GABBR2, GABRG3, GALNT11, GALNT18, GALNTL6, GAREM1, GARNL3, GAS7, GATA3, GATA6, GLDC, GLI3, GLS, GNA12, GNAQ, GNG7, GNGT1, GPIHBP1, GPR32, GPR78, GRAMD2A, GRB2, GREB1L, GRIN2A, GRK3, GSAP, GSTO1, GTF2IRD1, H3-4, HAPLN1, HCAR2, HECW2, HERC3, HES1, HK2, HRH1, HSD17B12, HSPBAP1, HSPG2, HUNK, IER2, IFT88, IGF1R, IGF2BP2, IGSF3, IKZF1, IMPA2, INAVA, IPMK, IQGAP1, IQGAP2, IRAG1, IRAK2, ITGB5, ITPR1, ITSN1, JARID2, JDP2, KALRN, KANK4, KCND3, KCNQ1, KDM4B, KHDRBS3, KIAA1217, KIF13B, KIF3C, KLF6, KLHL29, KRT8, KSR1, LAMA1, LAMA3, LAMB1, LAMB4, LASP1, LATS2, LHPP, LIMA1, LIPC, LLGL2, LMX1B, LRBA, LRCH1, LRP1B, LRP2, LRRFIP1, LUZP2, LYPD6B, MACF1, MAML2, MANBA, MAPK4, MB21D2, MBNL2, MCUB, MEAK7, MED16, MED17, MEGF11, MEIS2, MET, MFHAS1, MGLL, MICAL3, MID1, MOB3B, MORC2, MPZL1, MSI2, MTMR7, MTUS1, MUC21, MUC5B, MVB12B, MYEOV, MYH9, MYLK, MYO10, MYO18A, MYO1B, MYO1D, MYO6, MYO7A, MYO9A, MYO9B, MYOCD, MYOF, NCBP3, NCF4, NCMAP, NCOA7, NCOR2, NEDD4L, NEDD9, NEK6, NEURL1, NGF, NIM1K, NLRP7, NMNAT2, NOCT, NOS1AP, NOX5, NPAS3, NPHP4, NR6A1, NRXN3, NT5C2, NTRK3, NUAK2, NXN, OOSP1, OPHN1, OPN3, OSBPL9, PAG1, PAK4, PALLD, PARD3B, PARD6B, PARVA, PATJ, PCDH11X, PCNX4, PCSK5, PDE4D, PDGFRB, PDLIM1, PEAK1, PFKP, PGC, PGCKA1, PGD, PGPEP1, PHACTR1, PHACTR2, PIEZO1, PIGL, PINX1, PIP4K2A, PIP5K1C, PIWIL4, PKD1L2, PKN2, PKP2, PLAAT3, PLD5, PLEKHA6, PLEKHA7, PLPP3, PLPP7, PLXNA2, POR, PPFIBP2, PPIL6, PPP1R14D, PRDM7, PRKCE, PRKCH, PRKDC, PSAP, PSG1, PSG3, PSG5, PSG7, PSG8, PSG9, PSMD1, PTBP1, PTGES, PTK2B, PTN, PTPN1, PTPN14, PTPN3, PTPRM, PUDP, PWWP2B, PXN, QPRT, RAB11FIP1, RAB11FIP4, RAD23B, RAD51B, RALBP1, RAP1GAP, RAP1GAP2, RAPGEF1, RASAL2, RASSF8, RBFOX2, RBM47, RCOR1, REEP1, RESF1, REV3L, RGMA, RHOBTB2, RHOU, RHPN2, RILPL1, RIN2, RIN3, RNF43, ROR1, RREB1, RUNX1, RXRA, S100A10, S100A16, SACK1B, SAMD3, SAMD4A, SAP30BP, SCARA3, SCFD2, SCIN, SDK1, SELPLG, SEMA6A, SEMA6D, SETBP1, SFXN5, SGMS1, SGPP1, SH2D4A, SH3BP5, SH3GL3, SH3KBP1, SH3PXD2A, SH3PXD2B, SH3RF2, SHB, SHISA5, SHROOM2, SHTN1, SIGLEC15, SIPA1L3, SLC14A2, SLC19A3, SLC1A3, SLC20A2, SLC22A23, SLC26A8, SLC29A3, SLC2A14, SLC2A3, SLC2A9, SLC38A1, SLC38A11, SLC44A3, SLC6A4, SLC6A6, SLC7A2, SLC7A5, SLC7A8, SLC9A1, SLC9A4, SLC9D1, SLCO2A1, SLCO3A1, SLCO4A1, SLIT3, SMAD3, SMOC2, SMTNL2, SMYD3, SNRPE, SNX25, SNX29, SOX13, SPAG16, SPAG17, SPSB4, SPTBN1, SSH1, SSH2, ST3GAL6, STARD13, STAT1, STIM1, STK10, STON2, SUGCT, SVOPL, SYBU, SYN2, SYN3, SYNJ2, SYNPO, SYTL3, TACC1, TAF1B, TAF3, TAF6, TANGO6, TBC1D1, TBCA, TBL1X, TCF7L1, TCF7L2, TEAD1, TEAD3, TEAD4, TENM2, TENM3, TET1, TET3, TEX14, TEX2, TFDP2, TFPI, TGFBR2, TGM2, THRB, THSD7A, TIAM1, TIMELESS, TJP2, TLE1, TLE3, TLE4, TLK1, TLN2, TMC1, TMCC3, TMEM254, TMEM267, TMEM45B, TMTC3, TNFRSF19, TNFSF8, TNRC18, TNS3, TP63, TPD52, TPK1, TPM4, TPP2, TPR, TRERF1, TRIM71, TRIML1, TRPM1, TSHZ2, TSPAN14, TSPAN15, TTC23L, TTC28, TTC7A, TUFT1, TXK, TYRO3, UBAC1, UBASH3B, UBE2G2, UBE2H, UBE2J1, UBE4B, UMAD1, USP43, VAV2, VAV3, VIT, VMP1, VPS54, VSTM5, VTI1A, WBP1L, WLS, WNT3, WNT6, WNT7A, WNT7B, WWC1, WWC3, XDH, XPR1, ZBTB7C, ZFHX3, ZMIZ1, ZNF532, ZNF552, ZNF608, ZNF611, ZNF704, ZNF90, ZNRF1, ZNRF3
Column: 41467_2024_45669_MOESM6_ESM.xlsx-P300_TSC-Overlap_Genes

Genes (1347): A2ML1, A4GALT, AADACL3, AADAT, AAK1, ABCA4, ABCG2, ABHD11, ABHD12B, ABHD5, ABLIM3, ABTB2, ACAA2, ACER2, ACER3, ACKR3, ACSF3, ACSL3, ACTC1, ACTN1, ACTN4, ACTRT1, ACVR2B, ADAM10, ADAM18, ADAM19, ADAMTS1, ADAMTS20, ADAMTSL4, ADCY10, ADGRF1, ADH1C, ADRA1D, AEBP2, AFAP1, AFAP1L1, AFF1, AGR2, AHCY, AIF1L, AK7, AKIRIN1, AKR1B10, ALDH8A1, ALPG, ALPP, AMD1, AMOTL1, AMPD3, ANGPT2, ANGPT4, ANK3, ANKDD1A, ANKRD46, ANKRD6, ANO6, ANO7, ANTXRL, ANXA1, AOPEP, AP2A2, AP4E1, AP5B1, APBB1IP, APBB2, APH1B, APOBEC2, APP, ARFIP1, ARHGAP17, ARHGAP18, ARHGAP21, ARHGAP8, ARHGEF16, ARHGEF18, ARHGEF37, ARID1B, ARID3A, ARID5B, ARK2C, ARL14, ARL4C, ARNT, ARPC1B, ARRDC3, ARRDC4, ASAH2, ASAP1, ASAP2, ASCC3, ASCL2, ASH2L, ASPSCR1, ATF1, ATF7IP, ATF7IP2, ATG4C, ATOSA, ATP11A, ATP12A, ATP6V1C2, ATP7B, ATP8B4, ATRAID, ATXN7, AVEN, AXIN1, AXIN2, AZIN1, B4GALT5, BAG3, BAIAP2, BANF2, BARX2, BASP1, BCAR3, BCAT1, BCDIN3D, BCL9L, BEND3, BEX3, BHLHA9, BHLHE40, BHLHE41, BICRA, BIRC3, BLTP3B, BMAL1, BMF, BTC, BTG1, BZW2, C14orf132, C1QTNF6, C1orf105, C1orf21, C2CD3, C3orf52, C7orf33, C9orf152, CACNB4, CALD1, CAP2, CAPN11, CAPN2, CAPZA2, CASTOR1, CASTOR2, CBLB, CBX7, CCBE1, CCDC125, CCDC42, CCDC71L, CCDC81, CCDC85C, CCIN, CCKBR, CCN1, CCN6, CCNB1, CCND3, CCNE1, CCR1, CCR5, CCRL2, CCSER2, CCZ1B, CD200, CD22, CD34, CD47, CD55, CD9, CD96, CDC42BPA, CDC42BPG, CDC42EP1, CDC42EP3, CDC42EP4, CDC42SE2, CDH1, CDH10, CDH5, CDK17, CDK19, CDK20, CDK7, CDKN1C, CDO1, CDRT4, CDV3, CEBPA, CEBPD, CELA1, CEMIP2, CENATAC, CEP128, CEP295NL, CEP68, CEP72, CFAP20DC, CFAP300, CGA, CHI3L2, CHMP1B, CHRM5, CHRNA9, CHST11, CHST3, CHSY1, CLDN10, CLDN4, CLDN8, CLIC4, CLMB, CLMP, CLN5, CLNK, CMTM3, CMYA5, CNOT11, CNOT12, COBL, COBLL1, COL11A1, COL15A1, COL21A1, COL4A1, COL4A2, COL5A1, COLEC12, COMMD8, COMTD1, COTL1, CPA1, CPA5, CPEB4, CREB1, CREB3, CREBL2, CREG2, CRIM1, CRISPLD2, CRYBG2, CSF1R, CSF2RA, CSF2RB, CSF3R, CSGALNACT1, CSH1, CSH2, CSNK1A1, CSNK1E, CTNNA1, CTNNB1, CTPS1, CTSL, CTTNBP2, CUL2, CUX1, CXCL17, CXCR4, CYB5D2, CYFIP1, CYP1B1, CYP26A1, CYP2C9, CYP3A7, CYREN, CYRIA, CYSLTR2, CYTH3, DAB2, DAB2IP, DAD1, DAG1, DAP3, DAZL, DCAF5, DDC, DDR1, DENND1A, DENND2A, DENND4C, DERL3, DGKD, DGKZ, DIO2, DIP2B, DIP2C, DKK2, DLG5, DLX4, DMAC2L, DNAH11, DNAJB6, DNAJC1, DNM1L, DNMT1, DOCK5, DOCK9, DOP1B, DOT1L, DPF3, DPY19L2, DRC7, DRD1, DRD2, DSC1, DSEL, DSG1, DTX4, DUSP4, DUSP5, DUSP6, DUSP8, DUT, DYNC1I2, E2F8, EBF2, EBI3, ECH1, EDN2, EED, EEF1E1, EEFSEC, EEIG1, EFHC1, EFHD2, EFNA1, EGFR, EGLN2, EGLN3, EHBP1, EHD3, EID3, EIF1, EIF2B2, EIF4A2, EIF4H, ELAC2, ELF3, ELMO1, ELOVL6, ENPEP, ENSA, ENTPD1, EPAS1, EPB41L1, EPB41L3, EPB41L4B, EPHA2, EPHA3, EPHB4, ERBB3, ERBIN, ERCC4, ERRFI1, ERVH48-1, ERVMER34-1, ERVV-1, ESRRG, ESYT2, EVA1B, EXO1, EXPH5, EXT1, EYA1, F11R, F3, FABP7, FAM107B, FAM110A, FAM131C, FAM13A, FAM151B, FAM156A, FAM178B, FAM3C, FAM50B, FAM89A, FANK1, FAP, FAR2, FAT2, FBLN1, FBXL5, FBXO11, FBXO32, FCHSD2, FEM1B, FEM1C, FGF1, FGF2, FGF20, FGFBP1, FGFR2, FGL1, FHDC1, FHL2, FHOD3, FIGN, FIGNL2, FKBP1A, FLNB, FLT1, FLVCR2, FMN1, FMNL2, FNDC3B, FNIP2, FOS, FOSL2, FOXE3, FOXN2, FOXO6, FPR3, FRS2, FSCN1, FSTL1, FSTL3, FURIN, FXYD4, FYCO1, FZD5, GAB2, GABARAPL1, GADD45A, GADD45B, GALNT2, GALNT6, GAPDH, GAREM1, GAS7, GATA2, GATA3, GATA6, GATAD1, GBA3, GBP1, GCLC, GCM1, GCSH, GDF15, GFRA1, GHSR, GJA5, GLCCI1, GLDC, GLDN, GLI3, GLYAT, GM2A, GMCL1, GNA12, GNAI1, GNAQ, GNE, GNPNAT1, GOLPH3, GPM6A, GPR132, GPR137, GPR146, GPR150, GPR32, GPR37L1, GPR78, GRAMD1B, GRAMD2A, GRAMD2B, GREB1L, GREM2, GRHL1, GRHL2, GRHL3, GRIFIN, GSE1, GSG1L, GSK3B, GSTA3, GSTM3, GUCA2A, H1-8, H3-4, HABP2, HAS3, HAVCR1, HCAR2, HDAC5, HEG1, HERC3, HES1, HK1, HK2, HLF, HMG20A, HMHB1, HMOX1, HNRNPF, HPCAL1, HRH1, HS3ST1, HS6ST1, HSD11B2, HSD3B1, HSPB1, HSPB8, HSPBAP1, HTR1E, HUNK, HUS1, HYI, ICA1, ICAM2, ID3, IDH1, IER2, IER5, IFFO2, IFI6, IFNK, IGFBP3, IGFL1, IGSF3, IGSF5, IGSF9B, IL17D, IL1R1, IL1RAP, IL22RA2, IL32, IL6ST, IMPA2, IMPG1, INAVA, INCENP, INF2, INHBA, INO80C, INPP4B, INSIG1, IPO7, IQGAP1, IQSEC1, IRF2BP2, IRF2BPL, IRF8, ISM2, ITGA1, ITGA6, ITGB1, ITGB6, ITIH5, ITLN2, ITPRIPL2, ITSN1, JADE1, JAM3, JARID2, JUP, KCNE2, KCNIP2, KCNMB4, KCNQ1, KCTD7, KDM4B, KDM4C, KIAA0040, KIAA0232, KIAA1328, KIAA1586, KIF14, KIF17, KIF3C, KLF10, KLF11, KLF13, KLF4, KLF6, KLHL2, KLHL8, KLLN, KRT18, KRT19, KRT33A, KRT39, KRT8, KRTAP19-8, KRTCAP2, KSR1, KYAT1, KYNU, L1TD1, LACTBL1, LAMB1, LAMB4, LAPTM4A, LATS2, LAX1, LBR, LDHAL6B, LDHB, LDHD, LEP, LEPROT, LGALS13, LGALS14, LGALS3, LGALS9, LHB, LHX2, LIFR, LIMD1, LIMK2, LINGO1, LIPT2, LLGL2, LMNB2, LMO4, LMOD2, LMX1B, LOXL2, LPIN2, LPP, LRATD1, LRCH1, LRFN5, LRP2BP, LRRC1, LRRC32, LRRC8B, LRRFIP1, LRRK1, LRTM1, LSM10, LSM3, LSM4, LVRN, LYN, LYVE1, MACC1, MACF1, MACIR, MAGEF1, MAGOH, MAML3, MAN1A2, MANBA, MAOA, MAP3K8, MAP4K4, MAPK3, MAPK4, MAPK8IP3, MAPKAPK5, MAPKBP1, MARK1, MAST4, MB21D2, MBL2, MBNL2, MCCC2, MEAK7, MED12L, MED13, MED15, MED16, MESP2, METTL21C, METTL4, MEX3B, MFHAS1, MFSD11, MFSD12, MFSD2A, MGAT3, MGLL, MICAL2, MICALL1, MICALL2, MICOS10, MID1, MIDEAS, MIIP, MLLT1, MME, MMP2, MMP20, MORC3, MOSPD1, MPRIP, MPZL1, MRAS, MREG, MRGPRX2, MRPL35, MRPL4, MRS2, MSH6, MSI2, MSRB2, MSX2, MTF1, MTHFD1L, MTMR10, MTMR2, MTMR7, MTSS2, MTUS1, MUC4, MYEOV, MYH9, MYLIP, MYLK3, MYO10, MYO18A, MYO18B, MYO1B, MYO9B, MYOF, N4BP1, NABP1, NAGK, NANOG, NAP1L3, NAPEPLD, NAV1, NAV2, NBPF12, NCALD, NCF4, NCOA3, NCOR2, NDFIP2, NDRG1, NECTIN4, NEDD4L, NEDD9, NEK6, NENF, NET1, NFE2L3, NFKBIA, NFU1, NFYB, NHSL3, NIBAN2, NIM1K, NIPAL1, NLRP7, NLRP9, NMNAT2, NOCT, NOS2, NPFFR2, NR2F2, NR3C1, NR5A1, NRBF2, NRIP1, NRP1, NRXN3, NSD3, NT5C2, NT5E, NUAK2, NUFIP2, NUP153, NUP35, NUPR1, NXNL2, NXPH3, OAF, OCIAD2, OLFML1, OPA3, OPTC, OR1I1, OR2AT4, OR8S1, OR9Q1, OSBPL9, OSTF1, OTOP1, OTOS, OTUD3, OXA1L, OXGR1, PABPC1, PACSIN2, PADI1, PAK4, PALLD, PALM2AKAP2, PALMD, PAMR1, PARP11, PARVA, PBX1, PCARE, PCBD1, PCDH1, PCDH10, PCNX1, PCSK5, PDE4D, PDGFB, PDLIM1, PDLIM3, PDLIM5, PEF1, PFDN4, PFKP, PGAP1, PGC, PGCKA1, PGF, PGRMC2, PHF20, PHKA1, PHLDA1, PHLDB2, PHYHIP, PIAS1, PID1, PIEZO1, PIM1, PIM3, PIP4K2A, PIP5K1C, PISD, PITPNA, PIWIL4, PKDCC, PKP2, PLA1A, PLA2G2C, PLA2G2E, PLA2G6, PLAAT2, PLAAT4, PLAC8, PLB1, PLCG2, PLCL2, PLEC, PLEKHA2, PLEKHA6, PLEKHF1, PLEKHG3, PLEKHG6, PLEKHG7, PLET1, PLGRKT, PLIN2, PLPP3, PLPP7, PLS1, PLXNA2, PLXNB2, PLXND1, PNKD, POLI, POM121L12, POP4, PPARG, PPFIA1, PPFIBP2, PPIF, PPM1B, PPP1CB, PPP1R15A, PPP1R15B, PPP1R2C, PPP2R3A, PPP5C, PPT1, PRAG1, PRDX1, PRKAG2, PRKAR1A, PRKCH, PRKCZ, PRKD3, PRMT9, PROCR, PRR5-ARHGAP8, PSAP, PSD4, PSG1, PSG11, PSG2, PSG3, PSG4, PSG5, PSG7, PSG9, PSPC1, PSRC1, PTBP1, PTCD2, PTGES, PTGIS, PTHLH, PTK2, PTK2B, PTN, PTPN1, PTPN14, PTPN20, PTPN21, PTPN3, PTPRE, PTPRF, PTPRJ, PTTG2, PUM1, PWWP2B, PXDN, PXN, PXYLP1, QKI, QSOX1, QTMAN, RAB11FIP1, RAB11FIP4, RAB17, RAD23B, RAF1, RAI14, RALBP1, RANBP3L, RANBP9, RAP1B, RAP1GAP2, RAP2B, RAPGEF1, RASAL2, RASL11B, RBL2, RBM47, RBPJ, RBPMS, RBX1, RCC2, RCN1, RDX, RECQL5, RELL1, REV1, RFK, RFPL4B, RGPD3, RHOB, RHOBTB3, RHOU, RHPN2, RICTOR, RIF1, RILPL1, RIN2, RIN3, RIPK2, RIPK4, RIPOR2, RNF135, RNF157, RNF19B, RPA3, RPL17, RPL22L1, RPS27A, RPS3, RPSA2, RPUSD3, RREB1, RUNX1, RXRA, RYBP, SAA1, SACK1F, SAP130, SASH1, SAYSD1, SCAF4, SCAPER, SCARA3, SCCPDH, SCGB1A1, SCHIP1, SCIN, SCOC, SDC1, SDC4, SDK1, SDK2, SDR16C5, SEC62, SELPLG, SEMA6A, SEMA6D, SENP8, SERP2, SERPINB2, SERPINB7, SERPINB9, SERPINE1, SESTD1, SETMAR, SEZ6, SGK1, SGMS1, SH2D4A, SH3BP4, SH3BP5, SH3GL3, SH3GLB1, SH3KBP1, SH3PXD2B, SH3RF2, SHANK2, SHB, SHCBP1L, SHISA5, SIAH1, SIK3, SIN3B, SKP2, SLC10A1, SLC13A4, SLC16A5, SLC19A3, SLC1A3, SLC20A2, SLC22A11, SLC23A2, SLC25A13, SLC25A15, SLC25A16, SLC25A19, SLC25A44, SLC29A3, SLC2A1, SLC2A12, SLC2A14, SLC2A3, SLC30A1, SLC30A10, SLC34A2, SLC35C1, SLC35F5, SLC35F6, SLC35H1, SLC38A1, SLC39A10, SLC40A1, SLC43A2, SLC44A1, SLC44A2, SLC46A2, SLC52A1, SLC5A10, SLC60A2, SLC6A2, SLC6A4, SLC6A6, SLC7A2, SLC7A6, SLC7A8, SLC9A4, SLCO2A1, SLCO4A1, SLX9, SMAD3, SMAD6, SMAD7, SMARCA2, SMARCE1, SMIM2, SMIM20, SMOC2, SMPD3, SMURF1, SMYD3, SNAP29, SNRPE, SNTG1, SNX2, SNX24, SNX5, SNX6, SNX9, SOCS6, SORBS3, SOWAHB, SOWAHC, SOX13, SP3, SP6, SPAG17, SPAM1, SPATA13, SPATA3, SPATA31G1, SPATS1, SPIN1, SPINK8, SPMIP3, SPNS2, SPRY1, SPTLC2, SPTSSA, SRD5A2, SRP9, SRRM1, SSPN, ST3GAL1, ST3GAL2, ST6GAL1, ST6GALNAC2, STAM2, STARD13, STAT1, STEAP4, STH, STK10, STON2, STPG4, STS, STT3B, SUSD2, SVEP1, SVOPL, SYDE2, SYNE3, SYNJ1, SYNJ2, SYNPO, SYT16, SYT17, TAB1, TAB3, TAC4, TACC1, TAF1B, TAFA2, TAGLN2, TALDO1, TANGO6, TBC1D32, TBL1XR1, TBX3, TCF12, TCF7L2, TCIM, TDRP, TEAD1, TEAD3, TECPR1, TENM3, TENT2, TENT5A, TESMIN, TET1, TET2, TET3, TEX14, TEX44, TFAP2C, TFDP2, TFEB, TFPI, TGFBR2, TGFBR3, TGIF1, TGM2, THNSL1, THSD7A, TIAM1, TIMP3, TIMP4, TINAGL1, TINCR, TIPARP, TJP2, TLE1, TLE3, TLE5, TLE6, TLK1, TLL1, TLR5, TMC1, TMC5, TMED10, TMEM117, TMEM144, TMEM17, TMEM200A, TMEM232, TMEM41B, TMEM45B, TMPRSS13, TMTC3, TMX3, TNFAIP2, TNFAIP3, TNFAIP8, TNFRSF21, TNFRSF6B, TNNI2, TNS3, TOGARAM2, TOM1L2, TOP1, TOR1AIP2, TPCN1, TPD52, TPD52L1, TPM1, TPM4, TPR, TRABD2A, TRAF3, TREH, TRIB1, TRIL, TRIM2, TRIM24, TRIM33, TRIM71, TRIO, TRIT1, TRPC7, TRPM1, TSEN15, TSEN2, TSLIG3B, TSPAN11, TSPAN14, TSPAN2, TSPAN9, TTC23L, TTC7B, TULP1, TUT7, TXN2, TYRO3, UBASH3B, UBE2E1, UBE2E2, UBE2F, UBE2G1, UBE2H, UBXN11, UCK1, ULK1, ULK4, UPP1, UQCRHL, URB2, URI1, USH2A, USP32, USP43, USP6NL, VASP, VAV2, VEGFA, VGLL1, VGLL3, VIT, VPS37B, VSIR, VWA3B, WBP1L, WDR1, WDR4, WDR53, WDR64, WDR75, WDR89, WEE1, WFS1, WIPF1, WIPI1, WLS, WNT11, WNT5A, WNT7A, WRAP73, WSB1, WWC1, XAGE2, XAGE3, XCR1, XPO1, XPO6, XYLT1, YPEL2, YTHDC1, ZBED5, ZBTB10, ZBTB40, ZBTB7A, ZC2HC1A, ZC3H11A, ZC3H15, ZCCHC8, ZDHHC3, ZFHX3, ZFP36L1, ZG16B, ZMIZ2, ZMYND8, ZNF117, ZNF133, ZNF175, ZNF217, ZNF254, ZNF292, ZNF350, ZNF362, ZNF366, ZNF431, ZNF432, ZNF439, ZNF462, ZNF468, ZNF488, ZNF518B, ZNF532, ZNF552, ZNF592, ZNF608, ZNF611, ZNF613, ZNF648, ZNF704, ZNF716, ZNF726, ZNF750, ZNF808, ZNF83, ZNRF3
Column: 41467_2024_45669_MOESM6_ESM.xlsx-P300_EVTD3-Closest_Gene

Genes (744): A4GALT, AADACL3, AAK1, ABCA4, ABCG2, ABLIM2, ABTB2, ACER2, ACKR3, ACSF3, ACSL3, ACTN1, ADAM10, ADAM19, ADCY10, ADRA1D, AEBP2, AFAP1L1, AFF1, AFF3, AHNAK, AHRR, AK2, AK7, AKIRIN1, ALDH8A1, AMD1, AMOTL2, ANGPT4, ANK3, ANKDD1A, ANKIB1, ANKRD11, ANKRD44, ANKRD55, ANKRD6, ANO6, ANO7, ANPEP, ANTXRL, ANXA1, ANXA4, AOPEP, AP2A2, AP5B1, APBB1IP, APBB2, APOBEC2, APP, ARFIP1, ARHGAP17, ARHGAP18, ARHGAP21, ARHGAP31, ARHGEF16, ARHGEF18, ARHGEF37, ARID3A, ARID5B, ARK2N, ARMH3, ARNT, ARSG, ASAP1, ASPSCR1, ATF1, ATP11A, ATP7B, ATXN7, AUH, AXIN1, AXIN2, BACE2, BAG3, BCAR3, BCAT1, BCR, BDP1, BICRA, BLM, BMF, BZW2, C14orf132, C1QTNF6, C1orf105, C1orf21, C2CD3, CACNA2D3, CACNB4, CALD1, CAP2, CAPN11, CAPN2, CASTOR2, CC2D2A, CCBE1, CCDC125, CCDC42, CCDC85C, CCIN, CCND3, CCNE1, CD200, CD9, CDC42EP3, CDC42EP4, CDC42SE2, CDH1, CDH5, CDK19, CDK7, CDO1, CDYL2, CEP128, CEP41, CEP72, CHI3L2, CHST3, CHSY1, CILK1, CLDN10, CLMP, CLNK, CMIP, CNOT11, COBL, COL15A1, COL4A1, COL4A2, COL5A1, COLEC12, COTL1, CPA5, CPT1A, CREG2, CRIM1, CRISPLD2, CRYBG2, CSF2RB, CSF3R, CSGALNACT1, CSH1, CSNK1A1, CTDSPL, CTPS1, CUX1, CYFIP1, CYP11A1, CYP1B1, CYRIA, CYS1, CYTH3, DAB2, DAB2IP, DAP3, DCAF5, DDX59, DENND1A, DEPDC5, DIP2B, DIP2C, DIS3L2, DISP1, DLG5, DLX4, DNAH11, DNAH14, DNAJC1, DNM1L, DNMT1, DOCK5, DOCK9, DOP1B, DOT1L, DPF3, DPY19L2, DTX4, DUSP8, E2F8, EED, EEFSEC, EFHC1, EGFR, EHD3, ELMO1, ELOVL6, ENPEP, ENTPD4, EPAS1, EPB41L1, EPB41L3, EPHA2, ERBB3, ERC2, ERCC4, ERI1, ERICH1, ERN1, ERRFI1, ERVMER34-1, ESRRG, ESYT2, EXT1, F11R, F3, FAIM2, FAM107B, FAM110A, FAM13A, FAM151B, FAM156A, FAM163A, FAM178B, FANK1, FAP, FAR2, FBLIM1, FBLN1, FBN1, FERMT2, FGFR2, FGL1, FHDC1, FHL2, FHOD3, FIGNL2, FLNB, FMNL2, FNDC3B, FNIP2, FOXJ3, FOXN3, FOXO1, FOXR1, FPR3, FRMD4A, FRMD6, FYCO1, GAB2, GALNT2, GAREM1, GAS7, GATA3, GATA6, GCM1, GLDC, GLDN, GLI3, GNA12, GNAQ, GNE, GNG12, GNG7, GPR132, GPR156, GPR32, GPR78, GRAMD2A, GRAMD2B, GRB2, GREB1L, GRHL1, GRK3, GRK5, GSAP, GSE1, GSTA3, HAVCR2, HCAR2, HDAC5, HEG1, HERC3, HES1, HK1, HK2, HLF, HNRNPF, HPCAL1, HRH1, HS6ST1, HSD11B2, HSPB1, HSPBAP1, ID3, IDH1, IER2, IER5, IFFO2, IFI6, IFT88, IGF1R, IGFL1, IGSF3, IGSF5, IGSF9B, IL1R1, IL1RAP, IL22RA2, IL31RA, IMPA2, INAVA, INF2, INPP4B, INPP5B, INSIG1, IQGAP1, IQSEC1, IRF2BP2, ITGA6, ITGB1, ITIH5, ITPR1, ITPR2, ITPRIPL2, ITSN1, KATNIP, KCNK1, KCNMB4, KCNQ1, KDM4B, KDM4C, KIAA0232, KIAA1217, KIF3C, KLF13, KLF6, KLHL2, KLRG2, KRT19, KRT39, KRT8, KSR1, KYNU, LAMB1, LAMB4, LARS2, LATS2, LDHB, LEP, LGALS12, LGALS13, LGR4, LIMA1, LIMK2, LINGO2, LLGL2, LMNB2, LMO4, LPIN2, LRCH1, LRP8, LRRC32, LRRC63, LRRC8B, LRRFIP1, LRRK1, LYN, MACC1, MACF1, MAG, MAML2, MAML3, MAN1A2, MANBA, MAOA, MAP3K8, MAP4K4, MAPK4, MAPKBP1, MAPT, MAST4, MB21D2, MBNL2, ME3, MEAK7, MED15, MED16, MET, METTL21C, MFHAS1, MFSD11, MGLL, MGME1, MID1, MLLT1, MMP17, MMP20, MOB3B, MPZL1, MRAS, MREG, MRPL4, MSI2, MSX2, MTMR12, MTMR7, MTUS1, MUC5B, MVB12B, MYEOV, MYH9, MYL10, MYLK3, MYO10, MYO18A, MYO1B, MYO1E, MYO9A, MYO9B, MYOF, NAV2, NBPF12, NCALD, NCF4, NCMAP, NCOR2, NEB, NECTIN4, NEDD4L, NEDD9, NEK6, NET1, NIBAN2, NLRP7, NLRP9, NOCT, NOS2, NPFFR2, NR6A1, NRXN3, NSD3, NT5C2, NT5E, NUAK2, NUP153, NWD1, NXNL2, OAF, OGDH, OLFML1, OPA3, OPTC, OR8S1, OSBPL9, OSCP1, OSTF1, PACSIN2, PADI1, PALLD, PARVA, PBX1, PCSK5, PDE4D, PDLIM1, PDLIM5, PDSS2, PFKP, PGF, PGPEP1, PGRMC2, PHF20, PID1, PIEZO1, PIK3C2B, PIP4K2A, PIP5K1C, PKD1L2, PKP2, PLA2G6, PLAAT3, PLB1, PLEC, PLEKHA2, PLEKHA6, PLEKHF1, PLPP3, PLPP7, PLS1, PLXNA2, PLXNB2, PLXND1, POP4, POR, POU2F3, PPARG, PPFIBP2, PPM1B, PPP2R1A, PPP2R3A, PPP5C, PRDX1, PRKAG2, PRKCE, PRKCH, PRKCZ, PRKD3, PSAP, PSD4, PSG11, PSG2, PSG4, PSG5, PSG7, PSG9, PTBP1, PTGES, PTK2, PTK2B, PTN, PTPN14, PTPN21, PTPN3, PTPRE, PTPRF, PWWP2B, PXDN, PXN, QSOX1, RAB11FIP4, RAB8B, RAD23B, RAD51B, RAI14, RALBP1, RAP1GAP2, RAPGEF1, RASAL2, RASGRF2, RBM20, RBM47, RCSD1, REEP1, RELL1, REV3L, RHOH, RHPN2, RILPL1, RIN3, RIPK4, RIPOR2, RPSA2, RREB1, RUNX1, RXRA, SAP30BP, SASH1, SCAPER, SCARA3, SCFD2, SCIN, SCOC, SDC4, SDK1, SEC62, SELPLG, SEMA6A, SEMA6D, SERPINB2, SERPINB7, SEZ6, SGK1, SGMS1, SGPP1, SH3BP5, SH3GL3, SH3KBP1, SH3PXD2B, SH3RF2, SIK3, SKP2, SLC13A4, SLC16A5, SLC19A3, SLC1A3, SLC1A4, SLC20A2, SLC22A11, SLC25A13, SLC25A16, SLC29A3, SLC2A14, SLC2A3, SLC35C1, SLC38A1, SLC38A11, SLC43A2, SLC44A1, SLC6A2, SLC6A4, SLC6A6, SLC7A2, SLC7A6, SLC7A8, SLC9A4, SLCO4A1, SLX9, SMAD3, SMOC2, SMURF1, SMYD3, SNRPE, SNX24, SNX25, SOCS6, SORBS2, SOWAHB, SOX13, SP6, SPAG17, SPAM1, SPATA13, SPATA3, SPIDR, SPOP, ST3GAL2, ST3GAL6, ST6GAL1, STARD13, STAT1, STEAP4, STK10, STK40, STON2, SUN3, SVEP1, SVOPL, SYN3, SYNE3, SYNGR1, SYNJ1, SYNJ2, SYNPO, SYT17, SYTL3, TAB3, TACC1, TAF1B, TAFA2, TAGLN2, TALDO1, TANC1, TANGO6, TBC1D1, TBC1D10A, TBCD, TBL1XR1, TCF12, TCF7L2, TEAD1, TEAD3, TEAD4, TECPR1, TENM3, TET1, TET3, TFDP2, TFPI, TGFBR2, TGFBR3, TGIF1, TGM2, TGS1, THRB, THSD7A, TIAM1, TINAGL1, TINCR, TJP2, TLE1, TLE3, TLE6, TLK1, TLN1, TMC1, TMC5, TMEM117, TMPRSS13, TMTC3, TNFAIP8, TNFRSF8, TNR, TNS3, TOGARAM2, TOM1, TOM1L2, TPD52, TPM1, TPM4, TPR, TRAF3, TRIB1, TRIM71, TRIT1, TRPM1, TSPAN11, TSPAN14, TTC23L, TTC7B, TXK, TXN2, TYRO3, UBASH3B, UBE2G1, UBE2H, UBXN11, UMAD1, UPF2, UPP1, USP32, USP43, VAC14, VAV2, VGLL1, VGLL3, WBP1L, WDR53, WDR64, WIPF1, WLS, WNT7A, WRAP73, WWC1, XPO6, ZBTB40, ZFHX3, ZMIZ1, ZNF217, ZNF254, ZNF292, ZNF366, ZNF462, ZNF532, ZNF552, ZNF578, ZNF592, ZNF608, ZNF611, ZNF613, ZNF704, ZNF714, ZNF808, ZNF83, ZNF841, ZNRF3
Column: 41467_2024_45669_MOESM6_ESM.xlsx-P300_EVTD3-Overlap_Genes

Paper: PMC10861538 (part 3 of 7)
